Paper: PMC4070589 (part 2 of 3)
Gene lists read by software from the paper's tables and supplementary files (Rummagene). Names were converted to human gene symbols, whatever the organism studied; row order is not kept.

Column: NIHMS573166-supplement-1.pdf-49-BLM
Caption: sequenced whole exomes (WES) of 20 paired ESCC germline/tumors (Discovery Cohort, mean coverage 79×, **Supplementary Tables 1a, 2a**)
Genes (85): ARHGAP26 BMPR1A BRAF BRIP1 BUB1B CARD11 CBL CBLC CCNE1 CD79A CD79B CDC73 CDH1 CDK12 CDK4 CDKN2A CDKN2C CEBPA CIC CRLF2 CTNNB1 CYLD DAXX DDB2 DICER1 DNMT3A ECT2L ERBB2 ERCC3 ERCC4 ERCC5 EXT1 EXT2 EZH2 FANCA FANCC FANCD2 FANCE FANCF FANCG FBXO11 FGFR2 FH FLT3 FOXL2 FUBP1 GATA1 GATA2 GATA3 GNA11 GNAQ GPC3 H3-3A HRAS IDH1 IDH2 IKZF1 IL6ST IL7R JAK1 JAK2 JAK3 JUN KDM5C KIAA1549 KIT KLF6 KMT2A KRAS LMO1 MAP2K4 MDM2 MDM4 MED12 MEN1 MET MITF MLH1 MPL MSH2 MSH6 MUTYH MYC SMAD4 TENT5C

Column: NIHMS573166-supplement-1.pdf-50-EPHB6
Caption: sequenced whole exomes (WES) of 20 paired ESCC germline/tumors (Discovery Cohort, mean coverage 79×, **Supplementary Tables 1a, 2a**)
Genes (58): BRINP3 EPPK1 ERAL1 ERBB4 ERCC2 ERICH6 ERMN ERP44 EVC2 EXOC1 F8 FADS3 FAM111B FAM169A FAM184A FAM47A FAM91A1 FAN1 FAR2 FASTKD1 FAT3 FAXC FBN1 FBN2 FBXL18 FBXL2 FBXO28 FBXO46 FCHSD2 FEZ1 FGD2 FHIP1A FILIP1L FLNC FMN1 FMOD FN1 FNDC1 FNIP1 FOXC1 FSIP2 FTSJ3 FZD10 FZD3 FZD6 GABRG2 GARNL3 GATAD2B GBP7 GBX2 NXPE1 PABIR2 SELENOI SPATA31D4 SPATA31F1 SUPT20HL2 TASOR2 TOGARAM1

Column: NIHMS573166-supplement-1.pdf-50-PTGER1
Caption: sequenced whole exomes (WES) of 20 paired ESCC germline/tumors (Discovery Cohort, mean coverage 79×, **Supplementary Tables 1a, 2a**)
Genes (57): ARHGEF28 CNOT9 PTGIS PTK7 PTPN13 PTPN22 PTPRK PTPRZ1 PUS3 PXN PYROXD2 QRSL1 RAB40A RABGAP1L RAI1 RALGAPB RALGDS RALY RANBP17 RAP1B RAPGEF5 RASGRP3 RASL10B RASSF2 RB1 RBL2 RBM12B RBM25 RCOR3 RECQL RENBP RERE RGS2 RGS20 RGS21 RHAG RHBDD2 RLN1 RNF139 RNF175 RNF213 RNF216 ROBO2 RP1 RP1L1 RPLP0 RPS6KA6 RRM2 RSF1 RTKN RUNDC3B SALL3 SAMD9L SBK2 SCG2 SCN11A SCN5A

Column: NIHMS573166-supplement-1.pdf-51-MYCL1
Caption: sequenced whole exomes (WES) of 20 paired ESCC germline/tumors (Discovery Cohort, mean coverage 79×, **Supplementary Tables 1a, 2a**)
Genes (57): AMER1 BCOR FAS HNF1A MYCN MYD88 NF2 NKX2-1 NOTCH2 NPM1 NRAS PALB2 PAX5 PBRM1 PDGFRA PHF6 PHOX2B PIK3CA PIK3R1 PMS1 PMS2 PPP2R1A PRDM1 PRF1 PRKAR1A PTCH1 PTPN11 RECQL4 REL RET SBDS SDHAF2 SDHB SDHC SDHD SETD2 SF3B1 SMARCA4 SMARCB1 SOCS1 SOX2 SRSF2 STK11 SUFU TET2 TNFAIP3 TNFRSF14 TSC1 TSC2 TSHR VHL WAS WRN WT1 XPA XPC ZRSR2

Column: NIHMS573166-supplement-1.pdf-53-CSMD3
Caption: sequenced whole exomes (WES) of 20 paired ESCC germline/tumors (Discovery Cohort, mean coverage 79×, **Supplementary Tables 1a, 2a**)
Genes (57): ABCA13 ADD1 ADGRV1 AKAP6 ATRX BAZ1A BCORL1 BLTP1 BRIP1 BUB1B CCDC178 CMYA5 COL11A1 CSMD3 DDX1 DIAPH3 DNAH10 DNAH7 EFEMP1 FANCD2 FANCE FAT1 FAT2 FBN2 GCLC GRIK2 GRM3 H2AC14 HUWE1 IFT172 KIF4B LAMA4 LRRIQ3 MAP3K19 MCM3AP MUC16 MUC17 MUC2 NAV3 NRAP PIK3CA PRDM2 PTCH1 PTEN SF3B1 SPEF2 SYNE2 TIPARP TP53 TTN U2AF1 USH2A ZNF107 ZNF215 ZNF716 ZNF729 ZNF750

Column: NIHMS573166-supplement-1.pdf-55-ABHD13
Caption: sequenced whole exomes (WES) of 20 paired ESCC germline/tumors (Discovery Cohort, mean coverage 79×, **Supplementary Tables 1a, 2a**)
Genes (58): ABCA13 ABCA8 APC ARHGEF17 ARID1A ATP10D ATRNL1 CACNA1B COL4A4 CPLANE1 CUBN DCAF4L2 DIAPH3 DNAH10 DNAH6 DNAH9 DNMT1 DSP EPPK1 FASTKD1 FAT1 FBN2 FBXW7 FLT1 GRIK2 HAND2 LAMA2 LAMA4 LRP2 MATN4 MGAM MUC2 MUC5B MYH13 NFAT5 OXR1 PCDHB15 PCLO POLQ PTPRK RB1 RP1 SCN11A SECISBP2L SF3A1 SH3YL1 SLC8A1 SNX32 SPAST SYNE1 TP53 TRIO TSC1 TTN UNC79 USH2A WWC3 XIRP2

Column: NIHMS573166-supplement-1.pdf-57-TRIM10
Caption: sequenced whole exomes (WES) of 20 paired ESCC germline/tumors (Discovery Cohort, mean coverage 79×, **Supplementary Tables 1a, 2a**)
Genes (58): ADCY10 AFDN AHNAK2 ALK ANKRD12 ARHGAP26 ASTN1 CACNA1E CDK11B CDK5RAP2 CEP192 CEP350 CHST11 CRACDL CTC1 CTNNA3 DICER1 DMXL1 EMILIN2 ERBB4 FAM135B HECTD1 HYDIN MAP2 MCF2 MGAT4C MUC16 MUC2 MUC4 MYH4 MYO9A NBPF1 NEURL4 NOTCH1 PCDHA12 PDHA2 PDZD2 PRDM9 PRRC2C RAI1 SHANK2 SLC22A23 SLC26A7 SLC4A10 SPEN SPHKAP THSD7A TLR7 TP53 TPTE2 TSC1 TTN USH2A USP24 VCPIP1 WFDC10A ZNF230 ZNF560

Column: NIHMS573166-supplement-1.pdf-61-FAM46C
Caption: sequenced whole exomes (WES) of 20 paired ESCC germline/tumors (Discovery Cohort, mean coverage 79×, **Supplementary Tables 1a, 2a**)
Genes (56): ABCA9 ADCY8 ADGRV1 AKAP6 APC CCDC185 CDH10 CDH23 CEMIP2 CPLANE1 CRB1 CSMD3 DSPP FAM47C FANCC FAT2 FBXO11 GOLGB1 HUWE1 IFT172 IGSF10 KDM6A KLHL1 LAMA2 LAMB2 LRP1 LRP1B MAP2 MATN4 MED13 MUC16 MYH15 MYO16 NFE2L2 NOTCH2 PCDHB9 PIK3CA PMS1 RAPGEF5 RIMS2 SLC43A2 SLC8A1 SLFN11 SLTM SYNE1 SYNE2 TP53 TRAIP TRHDE TTN VCAN WDR64 XIRP2 ZFP69B ZNF676 ZNF750

Column: NIHMS573166-supplement-1.pdf-63-FBN2
Caption: sequenced whole exomes (WES) of 20 paired ESCC germline/tumors (Discovery Cohort, mean coverage 79×, **Supplementary Tables 1a, 2a**)
Genes (63): ABCB1 ADGRB3 ANAPC5 APLNR ARPP21 ATP11B BLTP1 CDH10 CSMD3 CUBN DMD EIF3H FAM135B FAR2 FAT1 FAT3 GCFC2 GRIA2 KIF4A KIF5B KRTAP15-1 L3MBTL3 MAP3K13 MAST4 MITF MUC2 MUC4 MUC6 MYH15 MYO9A NFE2L2 NFE2L3 NRXN1 OBSCN OR4D9 OR7A17 PCDH10 PCDH11X PCLO PHF3 PLEC PNMA8A PRRC2C PTCHD4 RAPGEF5 SCN5A SI SPATA31D1 SPEN SPTB SRCAP SYNE1 TAX1BP1 TEKT4 TMEM119 TP53 TSC1 TTN VPS13D ZBBX ZFHX4 ZNF676 ZNF99

Column: NIHMS573166-supplement-1.pdf-67-ZNF304
Caption: sequenced whole exomes (WES) of 20 paired ESCC germline/tumors (Discovery Cohort, mean coverage 79×, **Supplementary Tables 1a, 2a**)
Genes (56): ADAMTSL4 AHNAK2 ANK2 ARID2 ATXN7 BUB1B CCDC178 CCDC50 CDH1 CDH10 CDH12 CEMIP2 CEP350 CRB1 CUBN DGKB DMXL1 ERBB4 FAT2 FBXW7 FLNC FSIP2 GPR39 GRIK2 GRM3 HEG1 KIF13A LRP2 LTN1 MAGEC3 MAST4 MUC16 MUC6 MYH2 NALCN NRG3 NRXN1 OR7A10 ORC5 PCDH9 PDE3B PDHA2 PRDM9 SLC8A1 SPEF2 TMEM177 TTC21B TTN UHRF1 USH2A VCAN VPS13D ZNF208 ZNF547 ZNF676 ZNF85

Column: NIHMS573166-supplement-1.pdf-68-LRP1B
Caption: sequenced whole exomes (WES) of 20 paired ESCC germline/tumors (Discovery Cohort, mean coverage 79×, **Supplementary Tables 1a, 2a**)
Genes (56): ABCA3 ABCB1 ADGRB3 ASPN C6 CDKN2A CHEK2 CSMD3 CYP2J2 DIAPH3 DNAH8 FAM135B FAT3 HELZ HYDIN LAMB4 LRRIQ3 MGAM MUC16 MUC17 MUC4 MYH15 MYH8 MYO3A N4BP2 NOTCH1 NRAP PBRM1 PCDHA1 PCDHGB1 PCLO PML PRDM9 RB1 RCOR3 RGS21 SCN11A SPEN SPTLC2 SYNE1 SYNE2 TASOR2 TMEM232 TP53 TPTE TPTE2 TRIO TSC2 TTC21B TTN UNC80 USH2A VPS35L ZFHX4 ZNF717 ZNF729

Column: NIHMS573166-supplement-1.pdf-69-ATAD2
Caption: sequenced whole exomes (WES) of 20 paired ESCC germline/tumors (Discovery Cohort, mean coverage 79×, **Supplementary Tables 1a, 2a**)
Genes (53): ABCA13 ADAM2 BAP1 C10orf71 CCDC178 CTC1 CYP7B1 DDX4 DMD DMXL1 DNAI1 EPHA4 FAT1 FAT2 FAT3 FLNC HEG1 HMCN1 IKZF1 JADE1 KLHL2 KMT2A LCT LRP2 MAP2 MICAL2 MUC17 MUC2 MYH1 NACA2 NF1 NLGN1 PCDH11X PHF6 PIK3CA PPFIA2 PRRC2A RP1L1 SHOC1 SPHKAP SPTB SUV39H2 SYNE1 TG TP53 TTN VCAN WDR70 ZFHX4 ZMYM1 ZNF211 ZNF253 ZNF750

Column: NIHMS573166-supplement-1.pdf-70-WNK3
Caption: sequenced whole exomes (WES) of 20 paired ESCC germline/tumors (Discovery Cohort, mean coverage 79×, **Supplementary Tables 1a, 2a**)
Genes (57): ANKRD50 ARHGAP31 ASPH BRCA2 CASP8AP2 CCDC185 CEP95 CHD2 CLTC CYP27C1 FAM135B FAN1 FBN2 GDPD4 GPC3 GSTM5 H2AC6 HECTD1 HMCN1 HTRA1 KIAA1549 KLHL1 KMT2C LAMA2 LAMA4 LMNTD1 MAGEC1 MAP2 MAP3K15 MKI67 MUC16 MUC17 MUC5B MUC6 NF1 NPAS4 OBSCN PBRM1 PCDHA2 PCLO PMS1 PROX1 PTCH1 PXN RLN1 SAMD9L SEC14L3 SYNE1 TFAP2B THSD7A TP53 TTN VIRMA ZFHX3 ZNF629 ZNF750 ZNF813

Column: NIHMS573166-supplement-1.pdf-71-MLL3
Caption: sequenced whole exomes (WES) of 20 paired ESCC germline/tumors (Discovery Cohort, mean coverage 79×, **Supplementary Tables 1a, 2a**)
Genes (63): ADD1 ADGRG4 AHNAK2 ANK2 APOA4 BCL9 BRINP3 C7 CACNA1E CEP350 CMYA5 COL12A1 COL22A1 CREBBP CSMD3 CUBN DNAH5 F8 FAM184A FLT1 HUWE1 HYDIN IMPG2 KL LRP1 LRP1B MAGEC1 MAP2 MLLT10 MLXIP MTMR4 MYO3A NCOR2 NOTCH1 NPR1 NRXN1 NUFIP2 OBSCN PBRM1 PCLO PDE3B PDZD2 PLPPR4 PPP2R1A PRPF40B PTPRD RSF1 SDHD SKA2 SPATA31D1 SYNE1 SYNE2 TESK1 TNKS TP53 TRIM37 TTN USH2A ZBBX ZC3H11A ZNF418 ZNF816 ZNF831

Column: NIHMS573166-supplement-1.pdf-74-APLNR
Caption: sequenced whole exomes (WES) of 20 paired ESCC germline/tumors (Discovery Cohort, mean coverage 79×, **Supplementary Tables 1a, 2a**)
Genes (60): ADGRV1 AMER1 APLNR BRCA2 CCDC50 CCT8L2 CHD1L CTNNA3 CYP27C1 DMD DNAH5 EIF3A EP300 EPPK1 ERICH6 F8 FAM184A FAT2 FLCN GRIA2 H2AC11 HELZ HYDIN LAMB4 MGAT4C MMRN1 MUC17 MYH1 MYH4 NALCN NUFIP2 OR5K3 PCDHA3 PHF3 PIK3CA PLCH2 PLEC PLXNA2 PRKD1 PTPN22 RANBP17 RPLP0 RPS6KA6 RUNDC3B SYNM TG TP53 TPTE TRIO TTN WRN XIRP2 XPO5 ZNF100 ZNF160 ZNF189 ZNF431 ZNF548 ZNF750 ZNF836

Column: NIHMS573166-supplement-1.pdf-81-FGFR1; NIHMS573166-supplement-9.xlsx-Supplementary_Table_7-Unnamed_8
Caption: sequenced whole exomes (WES) of 20 paired ESCC germline/tumors (Discovery Cohort, mean coverage 79×, **Supplementary Tables 1a, 2a**)
Genes (9): EGFR FHIT KRAS LRP1B MDM2 MYC NKX2-1 PDE4D PTPRD

Column: NIHMS573166-supplement-1.pdf-88-SRCAP; NIHMS573166-supplement-1.pdf-88-ENSG00000080603
Caption: sequenced whole exomes (WES) of 20 paired ESCC germline/tumors (Discovery Cohort, mean coverage 79×, **Supplementary Tables 1a, 2a**)
Genes (9): ATXN7 BRCA2 CBX4 GTF3C4 IKZF1 JARID2 L3MBTL3 PML TET1

Column: NIHMS573166-supplement-1.pdf-89-Unnamed_1
Caption: sequenced whole exomes (WES) of 20 paired ESCC germline/tumors (Discovery Cohort, mean coverage 79×, **Supplementary Tables 1a, 2a**)
Genes (26): ALK BIRC3 CTSK EGFR ERBB2 ERBB4 FGFR1 FN1 HDAC3 HDAC6 HDAC9 HGF IL7R JAK1 KIT MAGEC1 MAGEC3 MET MTOR PIK3C2A PIK3C2G PIK3CA PIK3CG RPS6KA1 TP53 XPO1

Column: NIHMS573166-supplement-1.pdf-91-Gene_Name
Caption: sequenced whole exomes (WES) of 20 paired ESCC germline/tumors (Discovery Cohort, mean coverage 79×, **Supplementary Tables 1a, 2a**)
Genes (31): ADGRG4 CMYA5 COL12A1 CRB1 CUBN DSPP EP300 EPPK1 EXT1 FILIP1L HEPHL1 HNRNPUL1 IGSF10 JAK1 LRRTM4 MUC2 MUC4 MUC6 OTOA PASD1 PCLO SDHD SEC14L3 SLC5A4 SYNE1 TASOR2 TNIK TNRC6C ZNF134 ZNF34 ZNF717

Column: NIHMS573166-supplement-1.pdf-92-ADAM2
Caption: sequenced whole exomes (WES) of 20 paired ESCC germline/tumors (Discovery Cohort, mean coverage 79×, **Supplementary Tables 1a, 2a**)
Genes (43): ABCA13 ADAM18 ANKRD11 ATAD2 CDH23 CLCN4 EPHB6 FMN1 GRM3 GTF3C4 HHAT HYDIN IMPG2 IPO9 KCNT2 LAMB2 MAP3K15 MED1 MUC2 MUC6 MYCBP2 NEFM OR6Q1 OTOGL PAN2 PCLO PCSK5 PPM1J RIMS2 RSF1 SEC22B SI SIPA1L2 SUFU SYNE1 TP53 TTBK2 TTN UNC79 USP26 VPS35L ZNF554 ZNF717

Column: NIHMS573166-supplement-1.pdf-93-SUFU
Caption: sequenced whole exomes (WES) of 20 paired ESCC germline/tumors (Discovery Cohort, mean coverage 79×, **Supplementary Tables 1a, 2a**)
Genes (43): ANK2 ARPP21 CARD11 CCDC93 CSMD3 DIP2B DMD DSPP FSIP2 GRIK2 HYDIN IFT172 KMT2C LAMA3 MAP3K19 MCOLN1 MGAT5 MMRN1 MUC16 MUC2 MUC4 MUC5B MUC6 MYH8 MYO3A NOTCH1 NOTCH2 OBSCN PLEC PLXNA4 PRDM9 PRRC2C RIMS2 SELENOO TACR2 TARS3 TTN URB1 USH2A ZKSCAN7 ZNF185 ZNF717 ZNF836

Column: NIHMS573166-supplement-1.pdf-94-MUC4
Caption: sequenced whole exomes (WES) of 20 paired ESCC germline/tumors (Discovery Cohort, mean coverage 79×, **Supplementary Tables 1a, 2a**)
Genes (41): ABCA13 ADAMTS12 ADGRV1 AHNAK2 APC ASXL1 CACNA1B COL12A1 COL24A1 CTC1 CWF19L2 CYLD DSPP EPPK1 FBN2 GRM1 HSPBAP1 IMPG2 KLHL1 MUC16 MUC2 MUC4 MUC6 MYH8 MYO18B NBEA PCDH20 PPFIA2 PRDM2 PRKD1 RP1 SEC14L5 SECISBP2L SHANK2 SYNE1 TG TP53 TTN VIRMA ZNF717 ZNF836

Column: NIHMS573166-supplement-1.pdf-95-SYNE1
Caption: sequenced whole exomes (WES) of 20 paired ESCC germline/tumors (Discovery Cohort, mean coverage 79×, **Supplementary Tables 1a, 2a**)
Genes (45): ADGRV1 BCORL1 BRAF CCDC178 CCDC93 CCT8L2 CFAP251 CMYA5 CSN1S1 DNAH7 EPAS1 GOLGB1 H2AC20 HMCN1 ITGAL LGI1 LINS1 MAP3K15 MATN4 MUC2 MUC4 MUC6 MYT1L NAA35 PIK3CA PRRC2A PRRC2C PXN RASGRP3 RNF216 SEC22B SI SLC4A10 SON SPATA31D4 SYNE1 TASOR2 THSD7A TP53 TTN UBN1 VCAN ZNF107 ZNF34 ZNF717

Column: NIHMS573166-supplement-1.pdf-96-MLL3
Caption: sequenced whole exomes (WES) of 20 paired ESCC germline/tumors (Discovery Cohort, mean coverage 79×, **Supplementary Tables 1a, 2a**)
Genes (39): ABCB4 ABHD13 ADGRG4 AKAP6 BAP1 BRCA1 C10orf71 C6 CFAP70 CTNNA3 DNAH6 EFCAB13 ERCC3 FNDC1 KCNT2 KIF14 LRP2 LRRC15 LRRTM4 MED12 MITF MTERF3 MUC2 MUC4 NALCN OXR1 PASD1 PCDH20 PDE3B RECQL4 RP1 SHANK2 SIPA1L2 TTN USP24 WDR87 ZC3H14 ZFAT ZFHX3

Column: NIHMS573166-supplement-1.pdf-97-SENP3
Caption: sequenced whole exomes (WES) of 20 paired ESCC germline/tumors (Discovery Cohort, mean coverage 79×, **Supplementary Tables 1a, 2a**)
Genes (43): AHNAK2 ATM BPIFC CACNA1B CWF19L2 DSPP EGFR EPHA4 EPHA7 FAT2 FH FSIP2 IQUB JADE1 KIT LAMA2 LRRK2 MAP3K19 MED13 MGAT5 MUC16 MUC2 MUC4 MUC6 NALCN OTOGL PCLO PDE6C PDZRN3 PLSCR2 PRDM9 RICTOR SLCO1C1 SYNE1 TP53 TP53BP1 TRHDE TTN UNC79 USH2A USP26 YME1L1 ZNF717

Column: NIHMS573166-supplement-1.pdf-98-LRP1
Caption: sequenced whole exomes (WES) of 20 paired ESCC germline/tumors (Discovery Cohort, mean coverage 79×, **Supplementary Tables 1a, 2a**)
Genes (38): AHNAK2 ARID1A CC2D2B CGN DMD DNAH5 DNAH6 DNAH8 EP300 EPPK1 FAM184A LAMA2 LRRK2 MAP1S MGAM MUC2 MUC4 MUC6 MUCL3 MYH8 MYO3A NFE2L2 OBSCN PCDH11X PIK3CA PLEC RALGAPB RP1 TACC2 TP53 TTN UNC80 USH2A VPS13B WDR64 ZNF717 ZNF98 ZSCAN18

Column: NIHMS573166-supplement-1.pdf-99-ANAPC5
Caption: sequenced whole exomes (WES) of 20 paired ESCC germline/tumors (Discovery Cohort, mean coverage 79×, **Supplementary Tables 1a, 2a**)
Genes (48): ADGRV1 AHNAK2 ANK2 ARID1A ATRNL1 BCL9 BRAF CRB1 CSMD3 CYP7B1 DMXL2 DNAH8 ERBB2 FAM135B FAT1 FN1 GTF3C4 HPS5 KBTBD12 MC2R MKRN3 MLLT10 MUC16 MUC4 MUC6 MYCBP2 MYH6 OR5K3 OSCP1 OTOGL PALB2 PHF3 PRDM2 RNF213 RP1 SAMD9L SPEN TBC1D4 TEX2 TG THPO TTN UNC79 USP31 VCPIP1 VSIG8 ZFP42 ZNF761

Column: NIHMS573166-supplement-1.pdf-100-PCDH9
Caption: sequenced whole exomes (WES) of 20 paired ESCC germline/tumors (Discovery Cohort, mean coverage 79×, **Supplementary Tables 1a, 2a**)
Genes (39): ABCB1 CUBN DMD DNAH5 EP300 EPPK1 FAT3 FBN2 GPRIN3 HYDIN IKZF1 IL16 INSYN2B KCNG1 KDM6A KMT2C LCT MUC16 MUC2 MUC4 MUC6 NDOR1 NFE2L2 NOTCH2 NRAP PHF3 RGS20 RP1L1 SALL3 SHANK2 SLC9A4 TAF1L TENT5C TG THSD7A TP53 USH2A ZFHX4 ZNF717

Column: NIHMS573166-supplement-1.pdf-101-MKRN3
Caption: sequenced whole exomes (WES) of 20 paired ESCC germline/tumors (Discovery Cohort, mean coverage 79×, **Supplementary Tables 1a, 2a**)
Genes (53): ADGRV1 ADH4 AHNAK2 ARHGAP31 ARPP21 ATM CEMIP2 CLCN4 CNTN5 COBL COL24A1 CSMD3 DDX42 DNAH10 DQX1 EMILIN2 FBXO11 FSIP2 FUBP1 GPR37 HELZ IGSF10 INTS9 LRP1B MCM3AP MCOLN1 MERTK MUC16 MYBPC1 MYH4 NBEA NEK10 NF1 OR6Q1 OR8B8 OTOA PCLO PLAG1 PMS1 PTPRK RIMS2 SIPA1L2 SMARCA4 SYNE1 TG TIPARP TPR TTN XIRP2 ZFP82 ZNF189 ZNF365 ZNF540

Column: NIHMS573166-supplement-1.pdf-102-AHNAK2
Caption: sequenced whole exomes (WES) of 20 paired ESCC germline/tumors (Discovery Cohort, mean coverage 79×, **Supplementary Tables 1a, 2a**)
Genes (37): ABCA13 ADAMTS12 ADGRG4 ARID2 C6 C7 CBL CCDC178 CPLANE1 DNAH5 DSPP EDARADD EPPK1 FLT1 GOT1L1 MUC16 MUC17 MUC2 MUC4 MUC5B MUC6 NALCN NLGN1 NRG3 OR7A10 PCLO PHF3 PIWIL3 PPP2R1A PRF1 RASL10B RP1L1 SI SLC8A1 TTN ZFHX4 ZNF717

Column: NIHMS573166-supplement-1.pdf-103-OR2W5
Caption: sequenced whole exomes (WES) of 20 paired ESCC germline/tumors (Discovery Cohort, mean coverage 79×, **Supplementary Tables 1a, 2a**)
Genes (47): A2M ABCA9 ABCB5 ADGRV1 ANKIB1 ARID2 BDP1 BRIP1 DNAH10 DNAH5 DNMT1 ERCC4 FAT3 GARNL3 GATAD2B HIRA HMCN1 HUWE1 HYDIN IL16 INSYN2B ITPRID2 KDM6A KMT2C LMNTD1 LRP1B MKI67 MTERF3 MUC16 MUC2 MUC4 MUC6 MYCBP2 NFE2L2 PDZD2 PLPPR4 PTEN PTPRK RANBP17 RUNDC3B SCN5A TBC1D4 TEX2 TP53 ZNF717 ZNF799 ZNF831

Column: NIHMS573166-supplement-1.pdf-104-MUC4
Caption: sequenced whole exomes (WES) of 20 paired ESCC germline/tumors (Discovery Cohort, mean coverage 79×, **Supplementary Tables 1a, 2a**)
Genes (43): ABCA13 ABCA8 ALK APCDD1 ARID1A ATAD2 BCL6 DIP2B DNAH5 DNAH6 DNAH9 EPHB1 EPPK1 FAT3 FMN2 FSIP2 IGSF10 KIT KMT2C LGR6 LRRIQ3 MRPL20 MTMR4 MUC2 MUC4 MUC6 NF1 NLRP1 OR6Q1 PCLO PDZRN3 PLEC PLXNA1 PRDM9 SAMD9L SIN3A TAF1L TP53 TPTE TRIO TTN ZNF34 ZNF717

Column: NIHMS573166-supplement-1.pdf-105-ABCB1
Caption: sequenced whole exomes (WES) of 20 paired ESCC germline/tumors (Discovery Cohort, mean coverage 79×, **Supplementary Tables 1a, 2a**)
Genes (38): ADGRV1 AHNAK2 ANK2 BRINP3 CPLANE1 DNAH10 DQX1 DROSHA FANCC FBN2 FBXO11 HYDIN KMT2C LRP1B MUC16 MUC2 MUC4 MUC6 MYBPC1 NOTCH1 NUP210 OBSCN OTOA OTOGL PCLO RICTOR RP1L1 RPS6KA6 SPEN SYNE1 SYNE2 TMEM232 TP53 TTN UNC79 UNC93A VPS13B ZNF717

Column: NIHMS573166-supplement-1.pdf-106-SPEN
Caption: sequenced whole exomes (WES) of 20 paired ESCC germline/tumors (Discovery Cohort, mean coverage 79×, **Supplementary Tables 1a, 2a**)
Genes (48): ADGRV1 AKAP6 AKAP9 ARPP21 BMPR1A BRCA2 CDH1 CDH10 CDH23 CDK5RAP2 CHD2 CIC COL22A1 DISP2 DNAH7 DSP EGFR EP300 FANCA FMOD GDPD4 HECTD1 HYDIN IKZF2 KCNT2 KIT LCT LRP1B LRRK2 MAP3K13 MGAT4C MUC4 MYH4 NELL1 NF1 OR4D11 PDE6C PRKD1 SLCO1C1 SPHKAP TNN TPR TTN USP24 YME1L1 ZFHX3 ZNF554 ZNF717

Column: NIHMS573166-supplement-1.pdf-107-DNAH8
Caption: sequenced whole exomes (WES) of 20 paired ESCC germline/tumors (Discovery Cohort, mean coverage 79×, **Supplementary Tables 1a, 2a**)
Genes (40): ABCA8 ALG10 ANK1 ARHGAP29 C7 CEP192 CEP350 CLN8 COL11A1 CSK CUBN DNAH6 DNAI1 ELAC2 ENPP3 EPPK1 FLT3 FMN2 HECTD1 HEPHL1 LCT MED13L MTOR MUC16 MUC2 MUC4 MYO9A MYT1L NRG3 NXPE1 OR7A10 PTPN22 PTPRZ1 SPATA31F1 SYNE2 THSD7A TP53 TRHDE TTN UNC93A

Column: NIHMS573166-supplement-1.pdf-108-Unnamed_0
Caption: sequenced whole exomes (WES) of 20 paired ESCC germline/tumors (Discovery Cohort, mean coverage 79×, **Supplementary Tables 1a, 2a**)
Genes (38): ALK APC BRCA1 BRCA2 CTSK EGFR EPHA4 EPHA7 EPHB1 ERBB2 ERBB4 FGFR1 FGFR2 FGFR4 FN1 HGF HSPBAP1 IL7R JAK1 JAK2 KIT MAGEC1 MAGEC3 MET MTOR NF1 PDGFRB PIK3C2A PIK3C2G PIK3C3 PIK3CA PIK3CG PTEN PTPN11 RPS6KA1 RPS6KA6 TP53 XPO1

Column: NIHMS573166-supplement-9.xlsx-Supplementary_Table_3-Unnamed_2
Genes (1013): A2M ABCA13 ABCA3 ABCA7 ABCA8 ABCA9 ABCB1 ABCB4 ABCB5 ABCC12 ABCD1 ABHD13 ABI3 ACADL ACAN ACOT12 ACVR1B ADAM18 ADAM2 ADAMTS12 ADAMTS17 ADAMTSL4 ADCY10 ADCY8 ADD1 ADGRA2 ADGRB1 ADGRB3 ADGRG4 ADGRV1 ADH4 ADRA2A AFDN AFF2 AGMAT AGO1 AHNAK2 AHR AICDA AKAP6 AKAP9 ALG10 ALG10B ALPK3 AMIGO2 AMOTL1 ANAPC5 ANG ANGPTL1 ANGPTL6 ANK1 ANK2 ANKIB1 ANKMY1 ANKRD11 ANKRD12 ANKRD28 ANKRD33 ANKRD36 ANKRD50 AP1B1 AP2B1 APBA1 APCDD1 APLNR APOA4 APOA5 ARHGAP29 ARHGAP31 ARHGEF17 ARHGEF28 ARID2 ARL13A ARMC1 ASPH ASPN ASTN1 ASTN2 ATAD2 ATF6 ATG7 ATP10D ATP11B ATP8B3 ATRNL1 ATXN7 B3GAT2 BANF1 BAZ1A BAZ1B BBS12 BCAT1 BCL9 BCO2 BCORL1 BDP1 BICD2 BIRC3 BLTP1 BPIFC BRF1 BRINP3 BTRC C10orf71 C18orf63 C3 C5AR1 C6 C7 C9orf43 C9orf78 CA2 CA7 CACNA1B CACNA1E CACNA2D1 CAP1 CASP8AP2 CBLB CBX4 CC2D2B CCDC137 CCDC178 CCDC185 CCDC186 CCDC33 CCDC50 CCDC93 CCER1 CCKAR CCNB1IP1 CCR2 CCSER1 CCT8L2 CD200R1 CD33 CDC20 CDH10 CDH12 CDH13 CDH23 CDHR1 CDK11B CDK5RAP2 CEACAM18 CEMIP2 CENPI CEP162 CEP164 CEP192 CEP350 CEP78 CEP95 CFAP251 CFAP70 CGN CHD1L CHD2 CHEK2 CHIT1 CHST11 CLCN4 CLCN6 CLEC4F CLEC6A CLIC5 CLN8 CLTC CMYA5 CNNM2 CNOT6L CNOT9 CNTN5 COBL COL11A1 COL12A1 COL22A1 COL4A4 COLEC12 COPS2 CPLANE1 CPLX3 CPNE4 CRACDL CRB1 CREBZF CRLF3 CRNKL1 CSK CSMD3 CSN1S1 CSTF2T CTC1 CTDSPL2 CTLA4 CTNNA3 CTNND1 CTSK CTSO CUBN CWC27 CWF19L2 CXCR1 CXorf66 CYLC2 CYP27C1 CYP2J2 CYP7B1 DCAF11 DCAF4L2 DDAH2 DDX1 DDX18 DDX4 DDX42 DDX46 DDX5 DGKB DHRS1 DHX32 DHX33 DIAPH3 DIP2B DISP2 DKK2 DLL4 DMD DMRT2 DMXL1 DMXL2 DNAAF10 DNAH10 DNAH5 DNAH6 DNAH7 DNAH8 DNAH9 DNAI1 DNMT1 DQX1 DROSHA DSCAML1 DSP DSPP EAPP EDARADD EFCAB13 EFEMP1 EFEMP2 EGFR EIF3A EIF3H ELAC2 EMILIN2 ENOX2 ENPP1 ENPP3 ENTPD4 EP300 EPAS1 EPHA4 EPHA7 EPHB1 EPHB6 EPPK1 ERAL1 ERBB4 ERCC2 ERMN ERP44 EVC2 EXOC1 F8 FADS3 FAM111B FAM135B FAM169A FAM184A FAM234A FAM47A FAM91A1 FAN1 FAR2 FASTKD1 FAT1 FAT2 FAT3 FAXC FBN1 FBN2 FBXL18 FBXL2 FBXO28 FBXO46 FCHSD2 FEZ1 FGD2 FHIP1A FILIP1L FLNC FLT1 FMN1 FMN2 FMOD FN1 FNDC1 FNIP1 FOXC1 FSIP2 FTO FTSJ3 FYRD1 FZD10 FZD3 FZD6 GABRG2 GARNL3 GATAD2B GBP7 GBX2 GC GCFC2 GCLC GDPD4 GIMAP4 GJA9 GK2 GNAO1 GOLGB1 GOLM1 GOT1L1 GPBAR1 GPHN GPR37 GPR37L1 GPR39 GPR88 GPRIN3 GRHL1 GRIA2 GRIK2 GRIN3A GRK3 GRM1 GRM3 GSTM1 GTF3C4 GULP1 H1-2 H1-8 H2AC11 H2AC20 H2BC18 H4C1 HAND2 HAPLN1 HARS1 HCLS1 HCN2 HDAC9 HECTD1 HEG1 HELZ HEPHL1 HERC6 HERPUD2 HHAT HHIPL2 HIRA HIRIP3 HLA-DOA HLF HMCN1 HNRNPUL1 HOXB2 HPS5 HRH2 HSF4 HSPBAP1 HTR1B HTR2C HTRA1 HUWE1 HYDIN ICE1 IDNK IFT172 IGSF10 IKBIP IKZF2 IL16 IL19 IL38 IMP3 IMPG2 INAVA INSYN2B INTS9 IPO4 IPO9 IQGAP1 IQUB ITGA7 ITGAL ITPRID2 JADE1 JAGN1 JARID2 KANSL1L KBTBD12 KCND3 KCNG1 KCNH4 KCNQ2 KCNT2 KDM2B KDM6A KDR KIF11 KIF13A KIF14 KIF4A KIF5B KL KLHDC7A KLHL1 KLHL2 KLHL20 KLHL24 KLHL27 KLHL3 KNTC1 KPNA1 KPNB1 KRT33A KRTAP10-1 KRTAP15-1 KYNU L3MBTL3 LAMA3 LAMA4 LAMB2 LAMB4 LBX1 LCT LGI1 LGR6 LILRB1 LIN7B LINS1 LMNTD1 LPIN2 LRAT LRP1 LRP1B LRP2 LRP2BP LRRC15 LRRC2 LRRC4C LRRC61 LRRIQ3 LRRN2 LRRTM3 LRRTM4 LTBP3 LTN1 LYZ MAB21L1 MAB21L2 MACF1 MAGEC1 MAGEC3 MAP1S MAP2 MAP3K13 MAP3K15 MAP3K19 MAP3K9 MAP7D1 MAPK11 MAPK14 MARCHF5 MAST4 MATN4 MC1R MC2R MCC MCCC2 MCF2 MCM3AP MCM6 MCMDC2 MCOLN1 ME3 MED1 MED13 MED13L MEF2C MEIOC MERTK METTL18 MGAT4C MGAT5 MICA MICAL2 MIDEAS MKI67 MKRN3 MLLT10 MLPH MLX MLXIP MMRN1 MRC2 MRPL20 MRPL28 MRPL40 MTERF3 MTHFR MTMR4 MTOR MUC16 MUC17 MUC2 MUC4 MUC5B MUC6 MUCL3 MYBPC1 MYCBP2 MYH15 MYH4 MYH6 MYH8 MYO16 MYO18B MYO9A MYOG MYRIP MYT1L N4BP2 N4BP3 NAA35 NACA NALCN NAV1 NAV3 NBEA NBPF14 NCKAP1 NCKIPSD NCOA2 NCOR2 NDOR1 NEDD4 NEFM NEK10 NELL1 NEU4 NEURL4 NF1 NFAT5 NFATC3 NFE2L2 NFE2L3 NFIB NFXL1 NHERF1 NISCH NKX2-3 NLGN1 NLRC4 NLRP1 NMBR NMD3 NNMT NOTCH1 NPAS4 NPHS2 NPR1 NRAP NRG3 NRM NSMCE2 NUDT2 NUFIP2 NUP210 NXPE1 OAF OBSCN OCA2 OMA1 OR10J5 OR10W1 OR1F1 OR2A12 OR2B2 OR2L3 OR2M2 OR4D11 OR4D6 OR4F15 OR4L1 OR51F2 OR52E2 OR5K3 OR5M11 OR6Q1 OR6X1 OR7A10 OR8B8 ORC5 OSCP1 OTOA OTOGL OXR1 PABIR2 PABPC3 PAM PAMR1 PAN2 PAPLN PASD1 PAXIP1 PCDH10 PCDH11X PCDH20 PCDHA10 PCDHA2 PCDHA4 PCDHB1 PCDHB15 PCDHB5 PCDHGB1 PCLO PCSK4 PCSK5 PDE11A PDE3B PDE6C PDHA2 PDZD2 PDZRN3 PGBD2 PGM2L1 PHAF1 PHF3 PHKB PHTF1 PIGK PIK3C2A PIK3CG PIP5K1B PITPNM3 PITRM1 PIWIL3 PJA1 PKM PKN3 PLA2G7 PLAG1 PLCH2 PLEC PLEKHA3 PLEKHD1 PLIN1 PLOD1 PLPPR4 PLSCR2 PLXDC1 PLXNA1 PLXNA4 PML PNMA8A POLD2 POLR3A PPFIA1 PPFIA2 PPM1J PPM1N PPP1R10 PPP1R12B PPP1R7 PPP4R1 PRAMEF2 PRDM2 PRDM9 PRIMA1 PRKD1 PROX1 PRPF40B PRR5L PRRC2A PRRC2C PTCH1 PTCHD3 PTCHD4 PTEN PTGER1 PTGIS PTK7 PTPN13 PTPN22 PTPRD PTPRK PTPRZ1 PUS3 PXN PYROXD2 QRSL1 RAB40A RABGAP1L RAI1 RALGAPB RALY RANBP17 RAP1B RAPGEF5 RASGRP3 RASL10B RASSF2 RB1 RBL2 RBM12B RBM25 RCN2 RCOR3 RECQL RENBP RGS2 RGS20 RGS21 RHAG RHBDD2 RIC1 RICTOR RIMS2 RLN1 RNF139 RNF175 RNF213 RNF216 RP1 RP1L1 RPLP0 RPS6KA6 RRM2 RSF1 RTKN RTL3 RTL6 RUNDC3B SALL3 SAMD9L SBK2 SCD5 SCG2 SCN11A SCN5A SCN7A SEC14L3 SEC14L5 SEC22B SEC62 SELENOI SELENOO SEMA3A SEMA4C SENP3 SERPINA10 SERPINB4 SF3A1 SH3YL1 SHANK1 SHANK2 SHOC1 SHROOM3 SI SIAH3 SIGLEC10 SIN3A SIPA1L2 SKA2 SLC1A2 SLC25A2 SLC26A7 SLC26A8 SLC2A7 SLC35G5 SLC38A12 SLC39A13 SLC43A2 SLC4A10 SLC4A3 SLC4A8 SLC5A4 SLC8A1 SLC9A4 SLCO1A2 SLCO1C1 SLCO5A1 SLFN13 SLTM SMARCA1 SMG5 SMO SMTNL2 SMYD4 SNTB2 SNTG2 SNX31 SNX32 SNX8 SON SORBS2 SPAG1 SPAG9 SPANXN2 SPAST SPATA31D4 SPATA31F1 SPECC1 SPEF2 SPEN SPHKAP SPTB SPTLC2 SRCAP SRD5A2 STAM STK38 STRN3 SULF2 SUPT20HL2 SUV39H2 SYNE1 SYNE2 SYNJ1 SYNM SZT2 TAAR8 TACC2 TACR2 TAF1L TANGO2 TARS3 TASOR2 TATDN1 TATDN2 TAX1BP1 TBC1D1 TBC1D4 TBL1Y TDRD3 TDRKH TEAD4 TECTA TEKT4 TESK1 TET1 TEX13B TEX2 TFAP2B TFEC TG THOC1 THPO THSD4 THSD7A TIPARP TLR7 TMEM106A TMEM119 TMEM177 TMEM184A TMEM232 TMEM39B TNF TNFRSF12A TNIK TNKS TNRC6C TOGARAM1 TOLLIP TOX4 TP53 TP53BP1 TPR TPTE TRAIP TRAK2 TRAPPC13 TRAPPC8 TRHDE TRIM10 TRIM33 TRIM37 TRIM60 TRIO TRIP10 TRPC3 TRPM6 TSPAN10 TSR1 TST TTBK2 TTC21B TTC28 TTI1 TTLL12 TTN TXNDC16 U2AF1 UBE2O UBE2Q1 UBN1 UFC1 UFL1 UHRF1 UNC13D UNC79 UNC80 UNC93A URB1 USP18 USP24 USP26 USP29 USP31 UTP15 VANGL2 VASH1 VCAN VCPIP1 VIRMA VPS13B VPS13D VPS35L VRK3 VSIG8 WDR26 WDR64 WDR70 WDR87 WEE1 WFDC10B WHAMM WIPF1 WWC3 XIRP2 XPO1 XPO5 XRCC5 XRN2 YME1L1 ZBBX ZBTB22 ZC3H11A ZC3H14 ZC3H6 ZC3H7B ZDHHC22 ZFAT ZFHX3 ZFHX4 ZFP42 ZFP62 ZFP69B ZFP82 ZFYVE26 ZKSCAN7 ZMYM1 ZNF107 ZNF134 ZNF160 ZNF165 ZNF180 ZNF182 ZNF185 ZNF189 ZNF207 ZNF211 ZNF215 ZNF221 ZNF229 ZNF24 ZNF337 ZNF34 ZNF365 ZNF391 ZNF429 ZNF480 ZNF500 ZNF518A ZNF540 ZNF554 ZNF560 ZNF583 ZNF626 ZNF629 ZNF714 ZNF717 ZNF749 ZNF750 ZNF761 ZNF799 ZNF831 ZNF835 ZNF836 ZNF98 ZNF99 ZSCAN18
